Paper: PMC10039029
Source: Rummagene, which extracts columns of genes from supplementary tables. Genes are given as human symbols even where the study used another organism, and not in the table's order.

Column: 41467_2023_37252_MOESM6_ESM.xlsx-Fig4-Fig_4d
Genes (5): CCNA2 CCNB1 CDK1 CEP152 PRRC2A
